Source: Rummagene, which extracts columns of genes from supplementary tables. Genes are given as human symbols even where the study used another organism, and not in the table's order.

Genes (20): CSN2, CYP11B1, CYP17A1, DEFB4A, GPR15LG, KRT6C, KRT9, LCE3E, OTOR, PI3, S100A7, S100A7A, SCGB1A1, SCGB3A2, SFTPA1, SFTPA2, SFTPB, SPRR2G, STATH, WFDC12
Column: fonc-09-00935.nxml--mRNA
Caption: PM and MM. Among them, top 10 DEmRNAs, DElncRNAs, and DEmiRNAs were shown in **Table 1**  Top 10 up-regulated and down-regulated differentially expressed mRNAs, lncRNAs, and miRNAs between PM and MMCYP11B1OTORSFTPA2SFTPBSCGB1A1SFTPA1STATHSCGB3A2CYP17A1CSN2C10orf99PI3S100A7KRT6CLCE3ES100A7AWFDC12SPRR2GDEFB4AKRT9

Paper: PMC6794712
